Source: Rummagene, which extracts columns of genes from supplementary tables. Genes are given as human symbols even where the study used another organism, and not in the table's order.

Genes (5): HNF1B, MUC1, REN, SEC61A1, UMOD
Column: kdd-2024-0010-0002-536423.nxml-Table_1-Affected_gene

Genes (14): ALDOB, ATP7B, CLCN5, CTNS, EHHADH, FAH, GALT, GATM, HNF4A, NDUFAF6, OCRL, SLC2A2, SLC34A1, SLC7A7
Column: kdd-2024-0010-0002-536423.nxml-Table_2-Gene

Paper: PMC11095595
